Paper: PMC10023542
Source: Rummagene, which extracts columns of genes from supplementary tables. Genes are given as human symbols even where the study used another organism, and not in the table's order.

Column: main.nxml--Gene_symbol
Caption: health (area under curve = 0.871). The details of the DE-FRGs are shown in **Table 1**  Differentially expressed ferroptosis-related genes in GSE10334XBP1RGS4ENPP2IL1BALOX15BSLC2A3MMP13
Genes (7): ALOX15B, ENPP2, IL1B, MMP13, RGS4, SLC2A3, XBP1
